Paper: PMC10733431 (part 3 of 3)
Gene lists read by software from the paper's tables and supplementary files (Rummagene). Names were converted to human gene symbols, whatever the organism studied; row order is not kept.

Column: 41467_2023_44279_MOESM4_ESM.xlsx-4c-Unnamed_6
Caption: Source Data
Genes (258): GNB1, TGFBR2, BABAM2, MDFIC, EFEMP1, GPM6A, RERE, UTRN, KIAA1671, MAGI1, SNCAIP, DPP4, TC2N, SNCA, GLS, SEMA6A, ZMYND8, CEP85L, PRKCE, ARHGEF12, EPS15, MMRN1, STON2, KDR, KLF6, ADD3, PTCHD4, RALGAPA2, AP2A2, PLXNA2, NFAT5, IL7, ROCK2, PLCE1, PPP1R9A, YBX3, REV3L, ST6GALNAC3, PLSCR4, DDX5, RSRP1, ZFHX3, STXBP6, FRMD6, FLRT2, CTTNBP2, MTUS1, MACF1, RAB11FIP3, JMJD1C, ATP1B3, PKHD1L1, SYNE1, ANKH, TRIO, SBF2, ANXA2, SH3D19, GAB1, LIMS1, SQSTM1, NBEAL1, CERT1, AUTS2, ELF2, RAPGEF4, ERG, GAB2, DSCAML1, FRMD4B, PLEKHG1, CABLES1, MRC1, SNTG2, C1orf21, FOXO1, SEMA3A, PLCB4, NCOR1, TBC1D5, ARHGAP29, PDE4B, TNS1, FOXP1, PDE7B, ADAMTS12, EMCN, SNX2, CCDC141, LDB2, DENND4A, MAP1B, KIAA0825, SLCO2B1, LYPD6, LRRFIP1, IGF1R, NRG3, ST3GAL6, FOXP2, SLC25A13, TSPAN5, ERRFI1, MPDZ, FAF1, TMCC1, MYO1D, UACA, MGAT5, DLGAP2, COMMD10, SON, ZNF521, THSD7A, TLE1, BPTF, PHACTR4, MGAT4C, APLP2, ZDHHC14, PLD1, DOCK9, DOCK5, CPNE8, PGM5, SASH1, DPYSL3, ABI3BP, DENND2A, RAP1A, HNRNPH1, CD36, NKTR, PPP3CC, MAP4K5, NHSL1, ANGPT2, MAP3K1, PDXDC1, KLHL4, DYNC1I1, PARD3B, PIEZO2, MPP7, ANKS1A, PEAK1, SYN3, PTPRK, COL4A2, CHKA, COL4A5, ANTXR2, LYVE1, FBXL7, PRKAG2, COL4A1, ASAP1, CCDC39, TSBP1, CCDC88A, SEMA3D, MSRB3, AGBL4, ITGA9, BMP2K, HMCN1, RPS6KA2, FAM107B, MYH10, IGF1, CCL21, ARHGAP26, PAM, PDE1A, SLC22A23, CRADD, NXN, TANC2, GLIS3, RAB11A, GPAT3, PHIP, L3MBTL4, AFDN, COLEC12, PLIN5, EPB41L2, EXOC6, ACSM3, MAN1A1, IGFBP7, WNK1, NCAM2, CREB5, MEF2C, CCDC102B, MID1, CSGALNACT1, TLL1, FHIP1A, TANC1, PRKCH, PTBP2, PPP3CA, DST, CALCRL, CTNNA1, SPTBN1, PPFIBP1, HIVEP3, ELMO1, SCAPER, LOXHD1, PCLO, IL6ST, LYN, SLC38A2, CTDSPL, LTBP1, NRP2, CHST15, TTN, VAV3, CDC42SE2, PDE4D, UGP2, NID1, NFIA, PTPRE, NUMB, NRIP1, DOCK1, DLG1, TIMP3, TFPI, EXOC4, ZFPM2, TBC1D8, APP, CERS6, CHSY3, STOX2, PHLDB2, MLLT10, EFNA5, RELN, NR2F1, AKAP12, GALNT18, LRMDA, SLC35D4, PCCA, PTPN14, TCF7L1, HLA-E, SYT1, KALRN, ARL15

Column: 41467_2023_44279_MOESM4_ESM.xlsx-4c-Unnamed_7
Caption: Source Data
Genes (316): MPDZ, PALMD, MCC, SERINC5, QKI, DGKH, DLGAP1, FHL1, ZBTB16, ERG, SOS1, LTBP1, ELP4, COL4A2, BTG1, RASAL2, KLF7, DST, SEC14L1, SP100, SYN3, CCNY, TXNIP, MCTP1, NKTR, ARHGAP29, GNB1, RAPGEF4, CPNE8, STK10, NCALD, TCF4, EPAS1, RFX3, TACC1, FERMT2, PARP14, EEPD1, CMIP, FGD4, ATF7IP2, REV3L, FLI1, TJP1, PPP2R5A, STK38L, CEP112, MT2A, CAPN2, LPL, PTPRM, AGAP1, ARL15, ADIPOR2, TIMP3, GRB10, MAST4, HLA-A, PEAK1, ARGLU1, SASH1, KCNQ1, AQP7, PLPP1, ITGA1, TCF7L1, ACACB, PTPRB, SORBS1, AMOTL1, FGF13, LPAR6, MAP4K4, CEMIP2, CYYR1, WNK1, PTPN14, HLA-C, ABLIM1, CDR2, LDB2, MAML3, RIN2, PHLPP1, LARGE1, ID1, ATP1B3, KCNB1, C2CD2, JARID2, IFI44L, MAP4K3, MEOX2, KDR, SCD, ADAMTS9, ENPP2, LRRFIP1, FBXL7, PPFIBP1, CADPS2, TENM2, TRIM13, EPB41L4A, PRAG1, KALRN, LIFR, BLTP1, ABLIM3, PRELID2, PRKCE, MCU, LIMCH1, CADM2, PHACTR1, MGLL, BMPR2, COL15A1, RIN3, MAGI1, MTUS1, ADGRB3, HMCN1, ITGA6, PRKD1, GBE1, FLNB, ASAP1, TPD52L1, PHACTR4, EPB41L2, SAA1, TSC22D1, DOCK9, KIAA1217, NAMPT, PITPNC1, PLXNA2, ST6GALNAC3, NCOA3, MGAT1, CLIC4, BCAR3, ARHGEF12, PTK2, PLCB1, ZDHHC20, MYH10, RB1, UACA, HERC1, ANXA3, ARHGAP18, TPST1, DPYSL3, OSBPL1A, PPARG, NLK, BTNL9, HSPG2, FMO2, STOM, MEF2A, MAP4, ANKH, JMJD1C, BAZ2B, LGALS1, GNAI1, STOX2, MYO1E, DDAH1, DAPK2, NAV1, SRGAP2, ACER3, STARD13, HIPK2, ZEB1, DENND2A, RASGRF2, CACHD1, PDE4D, CHKA, HDAC9, RBFOX2, FYN, DHRS3, RAPGEF5, RALGAPA2, CDC42BPA, ZNF608, SYNE1, NBEA, NFIB, RAPGEF2, HBB, CAT, GSE1, LRMDA, LRCH1, ZNF385D, MBNL2, SYNE2, AKT3, PICALM, CAV1, UVRAG, PPP3CA, CNGB3, CRADD, CD36, COL4A1, ST8SIA4, FZD4, MEF2C, GALNT18, ADGRF5, FOXN3, NRP1, PTPRK, PDE10A, KIAA1671, CD34, ABCB1, NR3C1, MAPK8, HLA-DRB1, PRSS23, EEF2K, GPHN, DIAPH2, PKP4, GNAQ, RAPGEF1, PLEKHG1, TMSB10, ARHGEF26, PTPN4, ADGRL4, PECAM1, CRYBG3, FAT4, STXBP6, TANC1, FCHSD2, HSD17B4, RPS6KA2, RBMS3, A2M, DOCK1, DACH1, DNM3, CTNNA1, INSR, PAPSS2, MECOM, SPARCL1, GHR, THSD7A, LEPR, ATP2B4, PLXDC2, CHSY3, FABP4, TPM1, DOCK4, C1orf21, DEPTOR, CCSER1, APP, CDK6, ETV6, LOXHD1, CFLAR, PAM, AFDN, PLPP3, TGFBR2, ELMO1, SPTBN1, LMCD1, FRYL, TTC28, PREX2, CPM, ABHD5, AQP1, FLT1, PTPRG, APBB2, EIF4G3, CLIC5, VWF, TMTC1, GSN, ZHX3, HLA-E, CDH13, ANO2, EMCN, JUN, PHACTR2, ARHGAP31, HLA-B, GAREM1, SRGN, B2M, UTRN, EPSTI1, LIPE, IQCJ-SCHIP1, PRKCH, PLCB4, SORBS2, PIK3C2A

Column: 41467_2023_44279_MOESM4_ESM.xlsx-4c-Unnamed_8
Caption: Source Data
Genes (240): JUNB, LTBP4, CTSS, MCL1, HLA-A, SAA1, PCK1, APLP2, TPT1, BNC1, C7, RPL32, COL3A1, OGN, ADIRF, HLA-DPB1, CFD, PTPRF, DGAT2, IGFBP5, ITGB8, ATP2B1, MT-CYB, ANGPTL4, PROS1, RPS27A, CAV1, TIMP1, FN1, FTH1, EZR, C1QC, RPL35A, SLC28A3, ANGPTL1, RPS13, COL6A1, HP, HLA-C, EMP1, CTSZ, LGALS1, PLIN4, RPL30, FCGRT, LAMB1, APOD, HMGN3, RPLP2, ZFAND5, SGO2, RBFOX1, TM4SF1, SERPING1, GSN, CD14, PRG4, HBB, ALDH1A3, COL1A1, TXNIP, RPL13, RPS8, COL1A2, SRGN, ZFP36L2, TMSB10, HAS1, CYBB, RPS14, PROCR, AHNAK, OGFRL1, PLA2G2A, PDZRN4, RPL11, JUN, SLC39A8, ALDH2, PWWP3B, KLF6, ALOX15, SCD, RARRES1, FTL, RPS4X, PCOLCE2, HLA-DRB1, S100A6, MSLN, HLA-DRA, CTSB, TFPI2, C1S, RNF24, C1QA, GLUL, VSIG4, GRIK2, TMX4, NR2F1, FSTL1, RPS12, CCDC80, LAMA4, YBX3, ID4, HLA-DPA1, SLC38A2, B4GALT1, MT1E, DSTN, ANXA2, SPARC, AQP1, MT-ND4, SEMA3C, CNGB3, ZFP36L1, HLA-B, CD63, PSAP, MARCO, ITM2B, TMSB4X, SLC40A1, ADAMTS1, NR4A1, LRP1, C1QB, DCN, SH3GLB1, RPS23, MT-ND5, TSC22D3, SPRY1, LRP2, ITLN1, LXN, MGP, SULF1, APOE, C11orf58, PODN, PPA1, CLU, MT-ATP6, CFH, FBLN1, ID1, ADH1B, MT-CO3, RPL28, VIPR2, RPS6, SOD2, COL8A1, PLAAT3, SPARCL1, RPL27A, VEGFA, PTMA, LYZ, ACTB, CD74, CALB2, KTN1, SAT1, RPL26, RPS24, CRLS1, PNISR, KRT19, SRSF7, COL6A2, HSP90AA1, SPON1, ZFP36, SON, EFEMP1, SLPI, RPL34, RARRES2, NNMT, TIMP3, RPL19, PODXL, IGFBP6, MUC16, RPL37A, MGST1, GFPT2, RNASE1, MT-ND4L, HEG1, C1R, B2M, RPS19, CD46, ANXA1, RPL36, LUM, AOX1, CPA4, RPS18, HLA-E, CCN1, VIM, C3, SCEL, MT2A, ADIPOQ, CYSTM1, RPL37, CST3, RPS21, S100A10, MT-ND1, RPS16, SELENOP, CPE, G0S2, SQSTM1, FABP4, MEST, MEDAG, MT-CO1, ATP1B3, MT-CO2, CFI, MT-ND3, FOS, RTN4, CAV2, MT-ND2, CLDN1, RPLP1, RPL18, SRRM2, BTG1

Column: 41467_2023_44279_MOESM4_ESM.xlsx-4c-Unnamed_9
Caption: Source Data
Genes (419): ADH1B, ANTXR2, NTRK2, CHSY3, HIVEP3, ITIH5, FIGN, FGF10, GPHN, PNISR, ARHGAP24, HSPG2, NAV3, PLD1, LONRF1, LAMA2, FTO, NFIB, NPY1R, RNF24, HERC1, COL4A2, TCF4, SDCCAG8, FAT4, SPTBN1, ECHDC2, HIBCH, LMO3, DLC1, ABCA8, CDH11, RUFY3, CRISPLD2, TC2N, ARHGAP32, SH3D19, MAN1C1, HMCN1, BOC, GAREM1, DCN, HNMT, DSE, EDA, LMOD1, YBX3, ATOSA, C1orf21, FBLN5, EYA2, NEXN, FGF7, KAT6B, GFRA1, UNC5C, PIK3R1, GULP1, WWP1, PDK4, ADAMTS3, EEPD1, DDX17, PPP2R3A, BCL2L13, DENND2A, DOCK10, WSB1, ZNRF3, ZNF438, HSD17B4, TBC1D4, PHF21A, RNLS, UBR3, PLEKHH2, ADAMTS12, ANK2, C8orf34, NNMT, EHBP1, GNAI1, ERRFI1, PLPP1, SETD5, ZFHX4, MBNL2, APBB2, ZNF280D, TAFA2, DYM, THRB, ASPH, CPED1, COL4A1, PRICKLE2, ARHGAP21, FUT8, MKLN1, C1S, SH3RF1, PCDH9, FHL1, PALM2AKAP2, NBEAL1, SLIT2, PRKN, SMYD3, ACYP2, DENND5B, NHSL2, IGF2BP2, CLASP2, NR3C2, DENND1A, FBXL7, TSHZ2, FMNL2, CPQ, JAK2, USP33, DPYD, SLIT3, MACF1, PDZRN3, PARD3B, FAM13A, CLSTN2, ELL2, CALD1, SGCD, PLSCR4, ARID5B, PBX1, FOXP2, FMO2, C6, ABCA10, NRP1, PER3, MAN1A1, ENOX1, ZEB1, ZNF385D, NFAT5, RBPMS, IRS1, NOVA1, MYCBP2, RNF217, MGST1, ZEB2, LRFN5, BCL2, AEBP2, FAM110B, SRPX, COL5A2, SMOC2, ZNF704, XYLT1, SRSF11, PAPPA, UBR5, HELZ, RFTN1, GLIS3, SLC25A13, VPS13D, AASS, BMPER, CLMP, ARHGAP10, INSR, SIK2, RNF19A, C1R, TCF7L2, COL15A1, SPATA6, OGFRL1, VGLL4, ARHGAP6, PDE7B, OSMR, MBP, NEGR1, SLC9A9, RNF150, TNRC6A, C7, DAAM1, NR2F1, SENP6, EBF1, LPAR1, TMEM135, ACACB, ALDH1A1, CAMK2D, RBMS1, COL6A1, PLXNA4, RIMS1, GAB1, ZBTB20, TANK, NPNT, PLPP3, ABCA6, AZI2, KAZN, REV3L, TMEM132C, OXR1, CHL1, QTMAN, RHOBTB3, DYNC2H1, TRPC1, BNC2, CEP112, LHFPL6, VEGFC, LUM, LAMB1, SMARCA2, COL12A1, ROBO1, PCSK5, GLUL, PRICKLE1, PARD3, UACA, PARVA, DLG2, MARK1, SYNE1, PREX2, LEPR, SPECC1, MAP4K4, SLC44A1, DDR2, LUC7L3, SVEP1, IMMP2L, TCF7L1, RBM26, SNX9, CELF2, ROBO2, SAMD4A, MEIS1, AGL, LRRC4C, PRRX1, SPRY1, DAPK2, TBL1XR1, AKT3, DPT, ARHGEF26, GSN, DCLK1, GPC3, CCDC102B, SSBP2, COL6A2, COL6A3, SASH1, DHRS3, LARGE1, LAMA4, ESR1, TSHR, KCND2, SEMA3D, ADAMTSL3, ACSS3, EPB41L2, SLC24A3, SCN7A, SETBP1, NCOA1, UST, CFD, PTPRS, PLEKHA5, CACNA1C, USP53, WWOX, RORA, CBLB, TRHDE, IGF1R, PTPN13, CCBE1, NF1, TFDP2, DGKI, CEP128, EPS15, KIAA1328, ZNF462, SRGAP1, MAPK8, NCAM2, VGLL3, MITF, EGFR, FGF14, STK3, EBF2, MIPOL1, AGO3, SOS2, SNED1, ZHX2, ZNF292, PKD2, TWIST2, AKAP12, NAALADL2, PTPRG, SPOCK1, PXDN, C1QTNF7, EFEMP1, FREM1, NCOA2, MOB3B, ECM2, TFPI, TACC1, SNTB1, IRS2, NAV2, ANO6, PRKG1, PHC3, ZRANB2, CRYBG3, ABCA9, CC2D2A, APPBP2, PID1, NID1, RNF115, NAV1, LDB2, ZNF638, PLAGL1, CDK14, CCDC39, MGP, FYN, ZBTB16, SLC40A1, LIFR, FOXN3, NR3C1, CHD9, PTBP2, NMD3, STK17B, GLRX, EPS8, SBF2, SESTD1, CTDSPL, BICC1, PUM3, SOX5, SVIL, NFIA, RUNX1T1, CNKSR2, INVS, DCAF6, FNDC3B, LMO4, FAM227B, PPARG, ANGPT1, MAPK10, EMP1, TLN2, MON2, ZFAND5, LAMC1, APOD, MAML2, PTEN, EPB41L3, LIMA1, ADGRA3, DMXL2, CDADC1, KLHL29, IGF1, CYP7B1, GHR, ADGRL2, MBD5, FMN2, HP1BP3, FBLN1, HIBADH, PODN, MAGI2, PHF3, FRMD6, SCMH1, MAP4K3, MAP3K20, RBMS3, ARHGEF28, MAP3K5

Column: 41467_2023_44279_MOESM4_ESM.xlsx-4c-Unnamed_10
Caption: Source Data
Genes (309): ARFGEF3, CEMIP2, LIMA1, PIK3R1, AOPEP, LAMA4, OGFRL1, LSAMP, ANKS1B, TPST1, NTNG1, ERAP1, ENOX1, RNF111, TAFA2, LMO4, ANGPTL4, SRSF5, ABI3BP, ZNF596, SAT1, SRSF7, GLI3, HNRNPA2B1, ESR1, CACNB2, ABI2, PNISR, FBXL13, SEMA3C, CGGBP1, ECM2, CAV2, LAMB4, CDK14, RARRES1, PRSS23, KLHL28, CC2D2A, PRKD1, PKHD1L1, EYS, NPAS3, AZI2, ID4, BTG1, PHC3, DLG2, DPH6, AOX1, PARD3B, DPYS, PTPN13, SEMA3D, IL16, GPHN, CLIC5, IRAK3, USP34, ATF7IP2, RASA1, FRMD6, TSBP1, ACSM3, SUMF1, SCMH1, RNPC3, CELF2, CNOT4, DCAF6, PPP2R3A, TSHR, EPSTI1, PATJ, SORBS2, BCL2L14, REV3L, RALGPS2, CFH, EPC1, APPL2, MACROD2, TUT4, MACROH2A2, KCNQ1, FBXL2, TTC28, OGN, NELL1, ZRANB2, TMEFF2, CYSTM1, RNLS, CFI, BNC1, PITPNC1, KCNT2, GPCPD1, MEIS1, TBC1D8, SOX6, FAM227B, SPATS2L, ELP4, WDPCP, NEXN, RBM39, NELL2, DENND4C, CLDN11, RAB11A, WT1, SHOC1, PTPRZ1, ITGB8, PRICKLE1, CXADR, GXYLT2, TFPI2, RNF19A, DSE, CCBE1, CACNA2D1, TAF1D, PLCB1, CCDC80, NR2F1, MAK, PHF14, PDE5A, OSMR, CALD1, ATXN2, HMGN3, PROCR, NFKBIZ, ATM, PLEKHA5, THSD7A, SLC41A2, PDZRN4, ARGLU1, SHISA6, LAMB1, UPP2, SHPRH, BCHE, CD46, PDXDC1, SON, NCOR1, THSD4, DAPK1, FEZ2, PRKG1, STAT3, CALB2, NALF1, IL18, MAST4, BICC1, TPD52L1, ROR2, SH3BP5, ARID5B, DDX5, ARMCX4, GYPA, PLEKHH2, RBFOX1, PIBF1, SGO2, RAPH1, TRPM3, TENM2, BCO2, RSRP1, ALDH1A2, N4BP2L2, DPYD, DNM3, PWWP3B, PBX1, TRPC1, CENPP, PUM3, ADH1B, NEO1, SQSTM1, DTNA, CC2D2B, ANGPTL1, C1QTNF7, IL7, C11orf58, MID1, HS2ST1, SSBP2, TXNIP, SLC28A3, ST3GAL6, ATF7IP, ATP8B1, MCTP2, INTS6, TRA2A, CPVL, ARHGAP44, LOXHD1, TRIM13, CBR4, NLGN1, MNAT1, UBR2, ZC4H2, ERBB4, FMN2, KCNIP4, CMYA5, FGF1, KIF21A, MEIS2, ANKUB1, HIBCH, SLC38A2, PKD2, RERG, PDE8B, FILIP1L, PAMR1, RSRC1, LUC7L3, OXR1, DIPK1A, SLC8A1, WSB1, EVA1C, SOD2, TLE4, ST3GAL5, AHI1, SH3GLB1, DCBLD2, CCNL1, NCAM2, TFDP2, PODN, NGF, NABP1, LRRTM3, STAG1, PDGFD, SPATA6, CRLS1, PDE4D, MPDZ, FLRT2, ATRNL1, ARHGAP28, PAWR, HNRNPDL, IDH1, ANXA8L1, MAML3, ZFP36L2, GNGT1, NAV3, BMPR1B, CLDN1, TXNRD1, HP, FERMT1, CARMIL1, DLGAP1, C1S, BNC2, GLRX, SPON1, DOCK3, CCDC39, NEK11, PAPPA, KANSL1L, HOOK2, ALOX15, MAGI2, ECHDC2, CDON, SYT1, PTPRQ, ZNF280D, ARHGAP6, PPP3CC, LXN, SLC35D4, RYR2, PKN2, SPRY1, SLC40A1, NUMB, VIPR2, HMGB1, ADAMTS9, SLIT2, CNGB3, COL8A1, ZFPM2, PCOLCE2, ANGPT2

Column: 41467_2023_44279_MOESM4_ESM.xlsx-4c-Unnamed_11
Caption: Source Data
Genes (239): ITM2B, ST6GAL1, MYO1E, CDH23, CPNE8, EXOC6, SNCAIP, STOM, CFI, NFAT5, LRIG1, EVA1C, BABAM2, RAD51B, HLA-DPA1, ADAMTS9, APBB2, DOCK4, NAMPT, CSGALNACT1, FLNB, PPP3CA, TPD52L1, EPB41L3, PDE7B, TSHZ2, PIK3C2A, TPK1, MIPOL1, ELMO1, MAGI1, KTN1, ARFGEF3, FOXO1, NKTR, RASSF3, ADAMTS1, FLT1, MRTFB, TMTC2, PGM5, SRPK2, ALCAM, RALGAPA2, TMTC1, CLU, IGF2BP2, ARFGEF1, SNED1, LDB2, FRMPD4, BMPR2, NR3C2, ZNF280D, ENTPD1, PLXNA4, ZNF462, PECAM1, GMDS, ATRX, GULP1, ANKRD28, ZBTB20, HIP1, CNTLN, LEPR, SUPT3H, LIFR, PRKAG2, DISC1, SPARCL1, RAPGEF4, CD34, DAAM1, HLA-DRA, CMIP, TSC22D3, NCOA7, PROS1, FGD4, TCF4, COMMD10, HLA-E, ADGRL2, RPS6KA2, PRKCH, PHF14, ANKS1A, DNM3, IRAK3, STOX2, ATP8A1, PCED1B, COL15A1, VCAN, MEF2C, MTUS1, HBB, RYR3, ID1, LIMS1, NALF1, SAMD12, CEP128, CCND3, SH3RF3, MT-ND1, ABLIM1, ASAP1, CCSER1, HDAC8, SNTG2, ANO2, CHD9, ELF2, PREX2, ETV6, TACC1, LRMDA, EMCN, HEG1, HIBCH, AASS, ABHD5, EPAS1, TANC1, TGFBR3, LYST, RASAL2, THSD7A, DOCK1, PTPRM, SYNE2, TBC1D8, FARS2, TLL1, RERE, DOCK9, MECOM, SCAPER, POSTN, AFF1, LDLRAD4, HLA-DPB1, TIAM1, FRYL, ARHGAP26, AKT3, SH3BP5, MET, ADGRG6, MCU, CTTNBP2, SEMA6D, PALMD, KMT2E, AQP1, PTPRB, FAT4, ERG, SRPX, HLA-DRB1, CEP112, PITPNC1, ABCB1, TACR1, HIPK3, LRRFIP1, SESN3, STAT3, PTK2, RNF115, BRAF, B4GALT6, RUNX1T1, SKAP2, ARHGAP31, IGFBP7, PLEKHG1, FLI1, MYOF, AMOTL1, PKP4, ZNF385D, TMEM135, VGLL4, FOXP1, GPAT3, ACER3, FNIP2, PALLD, ATP8B1, GPM6A, EEF2K, MLLT3, SEMA6A, PHACTR2, AHCYL2, CADPS2, CALCRL, VEGFC, PPP2R5A, EPB41L4A, BTG1, SLCO2A1, ARHGEF3, GRB10, ITGA6, RFX3, PLCB4, GPCPD1, ADGRL4, MCTP1, PDLIM5, RAPGEF5, ZNF521, HDAC9, MYRIP, GSE1, LMCD1, KLF7, VWF, OSMR, CFLAR, CD74, CYYR1, IL6ST, YBX3, APP, FZD4, IL1R1, HSPG2, MEOX2, MMP16, LXN, GNAQ, TGFBR2, BAZ2B, DOCK11

Column: 41467_2023_44279_MOESM4_ESM.xlsx-4c-Unnamed_12
Caption: Source Data
Genes (358): HMGB1, PTEN, ACYP2, MBNL2, TPRG1, RNF130, FGF1, NRIP1, PTPRF, FBXL20, SUMF1, SPATA9, AKAP12, DAAM1, METTL15, UBE2E2, FABP4, FREM1, NTM, GYG2, B4GALT6, PCLO, ITSN1, TEAD1, HIBCH, MID1, BCL2L13, THSD7B, CLIP4, RTN1, ADK, LIPE, BMPR1A, SPTBN1, FERMT2, SESN1, ACSS3, UPP2, PCDH9, SEMA3A, PPP2R5A, SPON1, CPM, MYCBP2, ARHGAP10, PPM1L, GLCCI1, ABCD2, ME1, ARHGEF26, GNAI1, PLOD2, GRK3, KAT6B, PHLPP1, TMEM132C, EYS, RNLS, ADAMTS12, DMD, PARVA, FHIT, RERE, PPARG, UBR5, TLE1, PDGFC, DIPK1A, C1QTNF7, SLC35D4, MLLT10, PBX1, WDPCP, ATP1A2, USP33, THRB, KANK1, FOXN2, ACER3, GPAM, LPL, ANO6, RASGEF1B, EHBP1, FIGN, IRS1, DGAT2, TBC1D4, ECHDC2, PHF3, SLC16A7, MAPK10, ARID5B, IDH1, AZI2, VKORC1L1, MDM2, AASS, NR3C1, PFKFB3, TNFAIP8, TFDP2, PYGL, UNC5C, FOXO1, TLN2, ITGB1, ZNF438, PDE3B, FHL1, TCF7L2, TBCK, DIP2C, GABRE, OSBPL1A, LIMS1, PTPN4, PALM2AKAP2, CYRIB, ZFAND5, FBXL17, ADH1B, DHRS3, LRIG1, YAP1, SHPRH, CIDEC, DGKI, PCOLCE2, STK39, MNAT1, SLC7A6, TWIST2, DAPK2, NPY1R, G0S2, SLC7A6OS, AGL, AQP7, PRKN, OGA, PER3, IRS2, TMEM135, LGR4, SLC25A16, KIF13A, KLB, ESYT2, CC2D2A, PPP2R3A, PCCA, GPD1, PRSS23, ECPAS, APBB1IP, EPB41, ZNF117, RNF111, ZBTB16, IQCJ-SCHIP1, PKN2, ESR1, AGBL4, RBM26, CRYBG3, BTG1, ACACB, CACNA2D1, MAP3K20, ACSL1, LIMCH1, PICALM, ITIH5, RHOBTB3, ANGPT1, SLC19A3, GLRX, LIMA1, CCDC3, ACVR1C, ARHGAP24, ACSS2, ELMOD3, TRIO, GPAT3, MLXIPL, SPARC, UVRAG, ZNF608, ABCA1, ABHD5, C2CD2, CHKA, ECM2, PTGER3, QTMAN, SH3D19, HIBADH, INSR, SRSF5, HOOK2, FMNL2, SLC1A3, RDH5, TBL1XR1, PCED1B, PRKAR2B, SHISA6, GBE1, CRADD, FAM13A, NSD1, SCD, PPM1B, RNF150, MME, DLG1, CTIF, CAV2, EBF1, EPB41L3, HELZ, AGFG1, IGF1, MMD, FRMD4A, EEA1, TRHDE, RTN4, COL4A1, LNPEP, CABLES1, NNMT, PNPLA2, GPC6, GOLGA4, TNS1, TTC3, ITGA7, PXDN, UGP2, CLSTN2, CPED1, SH3GLB1, GCLC, ALDH2, FZD4, CIDEA, LARP4, TMEM164, EEPD1, PDE8B, HIVEP3, RBM6, MAGI2, SMARCA2, MEST, NEDD4L, GSE1, FAM107B, SIK2, PPP2R1B, GHR, CFLAR, SH3KBP1, TGFBR3, CAT, PRKAG2, PTPRS, ADIPOR2, HSD17B4, PCNX1, MAOA, UBR3, EYA2, ELL2, SORBS1, AGO3, DOCK11, PALMD, RAPGEF4, SCAF11, TENM4, PLIN4, HSDL2, CRLS1, RBPMS, COBLL1, PRICKLE2, APPBP2, PPA1, QKI, GREB1L, SH3BP5, CLMP, TANK, MGST1, ANGPTL4, ATOSA, VEGFA, TENM3, MAST4, TNRC6A, ERRFI1, BCL2, FNDC3B, RNPC3, NTRK2, ADIPOQ, MDFIC, PHLDB2, DAB1, KCNB1, PPP1R12B, CDH20, BCAR3, CALCRL, CD36, ARHGAP32, MACROD2, RFTN1, MACROH2A2, IMMP2L, TMEM131L, SDC2, RAB2A, SQSTM1, CERT1, PCK1, PECR, SLTM, LAMA4, EMP1, ANXA1, ASPH, PDZRN3, PDZD2, RREB1, PLIN5, RTN3, SOX5, C8orf34, LVRN, XYLT1, PLIN1, PNISR, LRP1B, HIPK2, FOXP2, GAREM1, COL4A2, SESTD1, PLAAT3, MARK1, DENND5B, RRAS2, LMO3

Column: 41467_2023_44279_MOESM4_ESM.xlsx-4c-Unnamed_13
Caption: Source Data
Genes (256): GRB10, IGF1R, ANKRD33B, PTGIS, DLG1, PRELID2, WDFY3, FAT4, MAGI3, HIP1, AGFG1, SCAPER, TAFA2, EVA1C, TCF7L1, CCN1, PPP3CC, CMSS1, AAK1, EXT1, TLE1, PLCB4, PSD3, STOM, CGNL1, ANKRD28, CDR2, RASGRF2, SYT1, ABI3BP, SLCO2A1, PTK2, PDE10A, RRAS2, LTBP4, PTPRM, NEBL, KLF12, HNRNPDL, ARHGAP20, MIA2, AFF1, NKAIN2, SCMH1, PTPRJ, MYOF, CD46, XKR6, MSRB3, PELI1, ACER3, YBX3, TMEM165, FHL1, GUCY1A1, ELF1, UBR2, TMCC1, KANSL1L, PHF14, LIMA1, MAP4K3, PODXL, SRPK2, ID4, PTPN14, JUN, TBC1D8, RABGAP1, WSB1, YAP1, SRGN, PARVA, TEAD1, CTNNA1, ANXA3, LEPR, SH3PXD2B, PLXNA2, GAB2, CDC42BPA, ARL15, JUNB, GNB1, APPBP2, GATA6, VEGFC, RAB2A, AOPEP, HNRNPA2B1, CCSER2, PLEKHG1, AGO3, BCL2L14, PDCD4, CCDC88A, IQCJ-SCHIP1, MRTFA, PCSK5, MEIS2, RICTOR, DOCK9, NBEA, PPP1R9A, ITSN2, EEA1, CEP85L, ATP1B3, TM4SF1, MRTFB, THSD7A, MAPK8, RAPGEF1, PLD1, PLPP1, SAMD4A, HAS1, KIAA1671, PPA1, FILIP1L, IFI44L, PHACTR4, CPLANE1, TSC22D1, STK38L, CLIC4, MAST4, ZFAND5, ARHGAP26, RNF19A, GNAQ, ARGLU1, ITGB1, ARID5B, RAPGEF5, BACH2, MYO1E, MLLT3, TOX, BBX, PDZD2, FNDC3B, CAV1, CLU, LRIG1, SPTAN1, LYST, RPS6KA3, INSR, CYSTM1, MAP4, ITPR2, PDGFD, TRIM13, ATP8B1, RBMS3, EXOC6, SULF1, SESTD1, ANO6, HSD17B4, TCF7L2, PCDH7, ATXN2, PTPRB, TBC1D1, NCOA3, ZNF704, BAZ2B, KMT2C, PTPRG, MET, LRRFIP1, SAMD12, AFDN, GMDS, CDH13, COMMD1, NEDD4L, ADAMTS1, ELN, PDE3A, STX12, TANC2, COL8A1, EXOC6B, EPAS1, ABR, PARP14, SOX5, FUT8, USP53, FNIP2, DOCK1, BMPR2, ARHGAP31, HLA-C, UTRN, B4GALT1, DSTN, DDX5, DENND5B, LYPD6, ENTPD1, TTC28, SP100, ARID2, FN1, COBLL1, SMURF2, CREB5, NEK7, DST, CDADC1, SETBP1, CFH, IQGAP1, SPECC1, ATP8A1, NR4A1, LIMCH1, FLNB, NMD3, ATRX, KLF7, RNF144B, FRYL, CC2D2B, LTBP1, MYRIP, HEG1, RFX3, MAP2, ZDHHC20, TJP1, PDLIM5, MECOM, MCL1, DPH6, PECAM1, SLC4A4, AFF4, FAM20A, ERC1, TIPARP, TANC1, LRP1B, RAPGEF2, ENPP2, RBFOX2, NKTR, TRA2A, ARHGEF28, RALGAPA1, KLF6, PIBF1

Column: 41467_2023_44279_MOESM4_ESM.xlsx-4c-Unnamed_14
Caption: Source Data
Genes (446): CMIP, CHKA, ME1, FRMD4B, NIPBL, EML4, ATM, DOCK10, ITSN2, ARHGAP18, ITGAM, NUMB, PAN3, ZFP36L1, C1QB, GAB2, ZCCHC7, VPS13C, RAPH1, CHST15, RPS6KA3, EPB41L3, IL18, NCEH1, ANXA2, KYNU, FNDC3A, FCGRT, HLA-DPB1, NLK, TAOK3, BMP2K, SGMS1, CYP27A1, HSD17B4, CLIP4, GOLGA4, RNF213, TBC1D5, PELI1, PDK4, MSR1, IDH1, RB1, MS4A6A, DIAPH2, TENM4, SND1, CR1, DNAAF9, STK3, USP15, CAMKMT, WDR70, SESTD1, RAB10, AP2A2, R3HDM2, CEMIP2, JAZF1, B4GALT1, TSC22D3, CD55, MFHAS1, GLUL, ACSL4, RAP1A, PHIP, COMMD1, MAP3K1, WDFY2, PIP4K2A, CLEC16A, HLA-DPA1, FBXO11, SLC39A11, KDM2A, COG5, C1QA, TAFA2, PTPRJ, TPRG1, SRGAP2, EIF4G3, FKBP5, CD163, ARHGAP15, CCNL1, HDAC9, CAB39, CEP128, ANKS1A, ZSWIM6, APPL2, KLF7, ASCC3, ELF1, ITFG1, TRPS1, TLE4, SLC1A3, NSD1, PAPSS2, LRMDA, CXADR, IQGAP1, RREB1, FMNL2, RAPGEF1, PRRC2C, ARID2, RAD51B, TANK, CCDC91, NSMCE2, ACTB, RIN3, AGFG1, PHACTR2, MS4A4A, IRAK3, NAMPT, TMEM165, TBC1D1, SAMD4A, SP100, JARID2, WIPF1, KMT2C, EVI5, APOE, ZNF609, HLA-DRB1, MERTK, GNB1, MBP, ST8SIA4, C1QC, EPB41L2, RNF149, RASSF3, COMMD10, COP1, FPR3, PRKAG2, DPYD, CCDC88A, FOXN3, FBXL20, SNX9, APBA1, MAP3K8, RIN2, SNTB1, EXOC6B, EPS8, PICALM, AHNAK, MARCO, SNX13, RUNX1, APLP2, RAB31, OGFRL1, MGAT1, KIF13A, TBL1XR1, DOCK2, RABGAP1, LYVE1, MIA2, CTNNA1, DNM1, ZDHHC20, SYK, RAB2A, MCTP1, RTN1, TIAM1, FOS, PTPRC, ZNF804A, DST, PBX3, GSAP, RBPJ, MLLT10, ELP4, ZMYND8, ARFGEF1, FBXW7, MYO5A, GNAQ, STON2, CPM, STX8, MITF, WDFY3, USP25, CCNY, GRB2, SIGLEC1, SH3BGRL, MOB3B, KCNMA1, ARHGAP22, FYB1, DMXL2, MEF2C, TMEM164, SCFD2, CPNE8, LYN, VPS8, NPL, CHST11, DOCK8, CUX1, ANKH, SHTN1, FMN1, ERBIN, PSAP, CERT1, DENND1B, NRIP1, CHN2, RTN3, PHF21A, SPIDR, ACSL1, ABR, ADK, ENTPD1, FNIP2, PDE4D, BAZ2B, SLC38A6, VMP1, MTSS1, FHIT, TBC1D22A, SLC25A13, TCF12, CYRIB, TET3, MDFIC, FN1, GPCPD1, BACH1, EEF2K, PLCL2, MS4A4E, AGO3, ELMO1, JUNB, FTL, ABL1, DAPK1, CENPP, FTH1, RNF13, VSIG4, TMCC1, KLF6, SLCO2B1, DIAPH1, SBF2, FOXN2, QTMAN, PARP14, SUMF1, CLIC4, EEA1, TTC7A, CYTH1, RUFY3, ELF2, RABGAP1L, TFEC, TMEM117, TBXAS1, RAP1B, MRTFA, EPSTI1, FNBP1, APBB1IP, SNX6, SRPK2, KCNQ1, JAK2, ADAP2, LYZ, ATG7, AOAH, MCL1, MYCBP2, STK10, ZNF438, ATP11A, NCOA2, ATP2B1, TNS3, MANBA, MEF2A, NABP1, VCL, BTBD9, RASA1, OSBPL3, LIMS1, CTTNBP2, AFF4, SAMHD1, BABAM2, RBM47, HDAC8, PPM1B, FCHO2, STK38L, GRK3, CNTLN, SPRED1, SNX24, CTSZ, UBASH3B, SCAF11, RASGEF1B, ABCA1, RAB8B, ANKRD44, PIAS1, LTA4H, SLTM, ALCAM, WSB1, DIP2B, VAV3, STX12, SSH2, AP3B1, PPM1L, WWC2, ZFAND5, FNDC3B, CTSB, SKAP2, CLEC12A, DISC1, SNX2, ABCC5, AKAP13, CYBB, MYOF, CAST, CAMK1D, DENND1A, HLA-DRA, RSRC1, SIPA1L1, HERC1, ARHGAP25, PLEK, DRAM1, ZMYM2, RPS6KA2, ZNF148, CDH23, TET2, ZFP36, ASAP1, ACAP2, GAS7, DOCK4, MDM2, LARP4, DOCK5, ARAP2, ROCK1, DYM, SCLT1, NHSL1, SRGN, LRP1, UVRAG, TNFAIP2, SMAP2, RBM6, ETV6, LRRFIP1, ARHGAP26, SNX29, EXT1, RNF130, ATP1B3, EXOC4, MYO9B, CD14, CTSS, CEP350, TPK1, NCOA3, ZFHX3, ALDH2, COLEC12, BIRC6, PLXDC2, LDLRAD4, PYGL, VPS13B, SLC9A9, SOS2, LPAR6, TIPARP, CERS6, ZEB2, DCAF6, ZNF407, CD74, ELL2, CMKLR1, SDCCAG8, CPVL, GCLC, RTN4, PDE4B, DAB2, PIK3R5, VTI1A, ACER3, ANKRD17, SLC4A7, ZFAND3, DOCK11, UBE2E2, PKN2, QKI, AHCYL2, SAMSN1, DENND4C, SLC8A1, ATP8B4, TENT2, FGD4, HNMT, CD44

Column: 41467_2023_44279_MOESM4_ESM.xlsx-5d-Unnamed_0
Caption: Source Data
Genes (10): PPARG, LIPE, DGAT2, LPL, ACSL1, PLIN1, CD36, PLIN4, LEP, DGAT1

Column: 41467_2023_44279_MOESM4_ESM.xlsx-5e-Modules
Caption: Source Data
Genes (42): RGS6, ENPP1, COL24A1, C1orf198, VEGFC, CLSTN2, COL8A1, ADAMTS5, PDE1A, CAB39L, PKD2, CCDC170, CBLB, RGS17, SASH1, CNTNAP3B, EDNRA, UACA, FHOD3, KLRD1, NOX4, LMCD1, PGAP1, KCND2, WDR86, SPECC1, NRP2, DTNA, RANBP3L, ALDH1A1, DYNC1I1, SH3D19, EXPH5, ABCA8, LEPR, CYP4Z1, IGF2BP2, RRAS2, CRIM1, ANKRD33B, LMOD1, SRPX2

Column: 41467_2023_44279_MOESM4_ESM.xlsx-5e-Unnamed_2
Caption: Source Data
Genes (180): COL1A2, LUM, RPS9, RPL10, FLNA, GNAI2, SRP14, S100A6, TOMM7, ADIRF, MYH9, LGALS1, C7, NDUFS6, IGFBP7, GSTP1, NHSL1, HLA-E, LAPTM4A, ASPNAT, EEF2, PLEC, UQCRQ, TIMP2, NACA, SOD1, TPT1, ELMO1, COX4I1, TMSB10, MAF, FRMD4B, PRELP, RPS20, DCN, MT-CO2, MECOM, FN1, TST, CST3, ROBO2, CD248, FTSJ3, CCSER1, SORBS2, MT-ND3, CD63, COL1A1, FTL, SPARCL1, PRKG1, COX6C, ITPKB, PFN1, SERPING1, LDB2, NDUFB7, CEBPA, HLA-B, ARHGAP18, LGALS3, GAS7, IGFBP5, MT-ND1, SLCO3A1, CD74, S100A11, CTSZ, S100A13, MBD3, SLC25A3, IFITM3, CFD, PRICKLE1, KCNT2, GUK1, RPL13, TBXAS1, S100A4, MLLT6, COLEC12, CEP170B, FKBP1A, ACTG1, CD81, FAU, LTV1, TPM1, ITLN1, RXRA, ECHS1, CPE, S100A10, MT-CYB, OS9, NCSTN, APOO, HLA-A, PBXIP1, GPX3, APBB3, USF2, TUBA1A, SLC75A1, CPNE8, APP, MT-CO3, TNXB, NDUFS5, TMEM37, IGFBP6, ZBTB7A, TPM2, CADPS2, PRDX5, ZMAT3, MGP, ZNF219, UBA52, GAPDH, CFH, FIS1, CSGALNACT1, PDZRN4, LAMB2, SERF2, CLU, DBI, TAGLN, SHANK3, DNAJB2, ABTB3, FLI1, SPOCK1, CD44, DOCK9, HLA-C, DPYSL2, CD59, TUBB, GRN, COX7A1, RPL37A, COL6A3, C3, SAA1, ETFB, PDE4D, MT-CO1, ALDOA, RPL30, NBEA, MT-ATP6, RPS8, GNA11, LGALS3BP, B2M, CXCL12, TMSB4X, CHL1, FMR1, C1R, MT-ND2, PPDPF, HSPB6, FBLN1, RPL31, ACTB, TIMP1, PRRX1, MYL12B, TMBIM6, ARHGAP6, POLR2L, DAD1, MT-ND4, MTPN, CAPNS1, COXFA4, CCND3

Column: 41467_2023_44279_MOESM4_ESM.xlsx-5e-Unnamed_3
Caption: Source Data
Genes (14): ENPP3, MME, CADM1, CLMN, TF, B4GALT6, DLAT, CD96, KANK4, MOGAT1, SLC35G1, COL15A1, EFCAB3, NTRK3

Column: 41467_2023_44279_MOESM4_ESM.xlsx-5e-Unnamed_4
Caption: Source Data
Genes (135): CDH12, NME3, MRPS16, COL10A1, HSF4, CHRM5, THSD7A, ARG2, DDX18, ACOT6, UPP2, WDR93, PRB2, BEAN1, CACNB2, ACAP1, RIGI, COCH, BCL2L14, CGGBP1, CCNYL1, CENPV, GUCY2C, IDH3B, GCSH, TSHR, SAT2, ZNF213, SPDYE1, ACSM3, MFSD6, ANGPT2, TMEM179B, SLC26A5, DUOX1, CAV2, DDIT4, SGMS2, CHCHD10, SLC16A3, ACKR4, SLC22A4, SPAG1, CXCL17, MAK, AMZ1, TTN, NUDT12, PLD5, ACOT2, NAT9, SPSB3, OIP5, LRRC7, SLC16A4, HSPD1, PARP2, SLC51A, GSTK1, SMARCD3, RBM4B, STRADB, GPSM2, MMP24, SHISA6, COPS6, PTRH2, COX20, P4HA3, PGP, PRSS23, SRSF7, TACR1, DCHS2, TTC19, MMP19, SCRN2, FIRRM, MAFB, GDAP1L1, PNKD, FAR2, MLX, MCOLN1, IL7, OXLD1, CEACAM1, POP5, HMGN3, TCF7, PDE5A, HMGN2, CYP2R1, B3GAT3, CPNE4, HEXIM1, FBXL13, RDH5, SMIM19, RPA3, C1orf56, PLCXD2, AKAP19, NIT1, COL6A6, TMEFF2, SLC7A6OS, USP39, NGF, SLIRP, GLS2, SBDS, ARL16, AGBL5, GNL3, RNF111, FAM184B, PKD2L2, SYT2, OMG, NME9, UQCC5, G0S2, ZNF483, SLC13A4, NT5C, MASP2, SRA1, C14orf180, SPDYE2, WDR12, TGFB1, HEPN1, MPG, C19orf25
